Paper: PMC11957697
Gene lists read by software from the paper's tables and supplementary files (Rummagene). Names were converted to human gene symbols, whatever the organism studied; row order is not kept.

Column: jci-135-185796-s127.xlsx-Supplemental_Figure_1-qPCR_Results_following_VHL_Ablation_Supplemental_Figure_1B
Genes (11): LDHA, PKM, PFKP, HK1, SLC2A2, SLC2A1, SLC2A4, SLC2A3, VHL, PFKL, PFKM
